Paper: PMC11570537
Gene lists read by software from the paper's tables and supplementary files (Rummagene). Names were converted to human gene symbols, whatever the organism studied; row order is not kept.

Column: jir-17-8813.nxml-Table_1-Node_name
Genes (15): C1QB, CD14, CD86, CSF1R, FCER1G, HCK, HLA-DRA, ITGAM, ITGB2, LILRB2, LY86, LYN, TLR2, TYROBP, VAV1

Column: jir-17-8813.nxml-Table_2-Key_TF
Genes (7): HIF1A, NFKB1, RELA, RUNX1, SP1, SPI1, TRERF1
